Gene lists read by software from the paper's tables and supplementary files (Rummagene). Names were converted to human gene symbols, whatever the organism studied; row order is not kept.

Genes (7): PTGS2, CDC42BPA, TASL, CALM1, TNFAIP8, AP5S1, CCL1
Column: Table_4.XLSX-cya-crp-_phoPQ-Genes_differentially_expressed_in_primary_macrophages_infected_with_S_Typhimurium_Δcrp-cya-ΔphoPQ_compared_to_Δcrp-cya
Caption: its derivatives Δcrp-cya-ΔphoPQ, Δcrp-cya-ΔsifA and Δcrp-cya-ΔsopF identified 7, 3 and 1 differentially expressed genes (**Supplementary Table 4**)  Click here for additional data file

Genes (76): FUT7, ABCG1, GALE, SLC17A5, EFR3B, TTC3, TNFAIP8, PLA2G15, ULK2, CXCR4, SLC6A6, MAN1C1, CHD2, KLHL25, NEK2, GSTA3, MOSMO, SLC38A7, RASSF5, MRNIP, SLC29A3, TRAIP, PRKDC, SCARB1, HEXD, THEM4, ABCG2, PIK3CD, ARHGAP25, RACGAP1, UGT8, ARHGEF39, TRPV2, RNF208, XYLT1, TTYH2, NCAPG2, BHLHA15, DPEP2, FBP1, TBXAS1, HMGCL, CCNE2, ARAP3, PLEKHA2, NLRX1, DNA2, ACOX2, FLOT2, KMO, CCNB3, SYNGR3, ANKRD9, RRM2, NIPAL1, SMC2, MST1, SESN2, LIPC, CAT, ABCC5, SLC7A5, ALOX5AP, TMC5, SOCS2, HAUS3, PRAG1, GLB1L, SMC4, PI4KB, TTYH3, PKD2L2, LFNG, ACACA, GNE, PDK2
Column: fmicb-13-857378.nxml--Unnamed_1
Caption: infected with UK1, Δcrp-cya, Δcrp-cya-ΔphoPQ, Δcrp-cya-ΔsifA and Δcrp-cya-ΔsopF strains to uninfected macrophages identified 138, 1**4**  Genes downregulated in primary macrophages infected with S. Typhimurium UK1, Δcrp-cya, Δcrp-cya-ΔphoPQ, Δcrp-cya-ΔsifA and Δcrp-cya-ΔsopFHAUS3NEK2DNA2CCNE2NCAPG2RRM2SMC2SMC4CCNB3CHD2MST1MRNIPANKRD9MAN1C1KLHL25SOCS2TRAIPRNF208PRKDCRASSF5PIK3CDBHLHA15TRPV2TTYH2TTYH3SLC17A5ABCG2ABCC5SLC29A3LIPCNIPAL1SLC38A7SLC6A6PKD2L2TMC5SYNGR3SLC7A5SCARB1ABCG1FUT7GALEGNEHEXDPDK2FBP1XYLT1ARAP3ARHGAP25RACGAP1LFNGMOSMOCXCR4NLRX1ENSGALT00000095967TTC3PRAG1ARHGEF39FLOT2SESN2ACACADPEP2TNFAIP8HMGCLPLA2G15GSTA3ALOX5APGLB1LTHEM4PLEKHA2TBXAS1ACOX2UGT8EFR3BPI4KBULK2KMOENSGALT00000089357CAT

Paper: PMC9111174
